Source: Rummagene, which extracts columns of genes from supplementary tables. Genes are given as human symbols even where the study used another organism, and not in the table's order.

Genes (1447): ABCA1, ABCA7, ABCF3, ABHD2, ABHD5, ABTB1, ACAP2, ACOX1, ACSL1, ACSL3, ACSL4, ACTN1, ACTR2, ADAM19, ADAM8, ADAMTSL4, ADAP1, ADAR, ADAT1, ADD1, ADGRE2, ADGRE5, ADGRG3, ADIPOR1, ADM, AFF1, AFTPH, AGFG1, AGO4, AGPAT2, AGTPBP1, AGTRAP, AHCTF1, AKIRIN2, AKNA, ALDH16A1, ALDH3B1, ALOX5AP, ALPK1, ALPL, AMPD2, ANKRD11, ANKRD13A, ANKRD13D, ANKRD44, ANO10, ANP32A, ANPEP, ANXA11, AP1G1, AP3B1, AP5B1, AP5Z1, APH1A, APH1B, APMAP, APOBEC3A, APOBR, APPL2, AQP9, ARAP1, ARAP3, AREL1, ARF3, ARFGAP1, ARG1, ARHGAP1, ARHGAP26, ARHGAP30, ARHGAP35, ARHGAP4, ARHGAP45, ARHGAP9, ARHGEF1, ARHGEF40, ARID3A, ARID3B, ARID5A, ARL6IP6, ARLN, ARPC4, ARPP19, ARRB2, ARRDC1, ARSA, ARSG, ASAH1, ASAP1, ASPH, ATF4, ATG13, ATG16L2, ATG2A, ATOSB, ATOX1, ATP11A, ATP11B, ATP2B4, ATP5F1E, ATP6AP1, ATP6V0A1, ATP6V0B, ATP6V1A, ATP6V1B2, ATP6V1F, ATXN1, ATXN7L3, AURKAIP1, AZI2, B3GNT5, B4GALT1, B4GALT5, BABAM2, BAP1, BASP1, BAX, BAZ1A, BAZ2A, BAZ2B, BBLN, BCKDK, BCL2A1, BCL3, BCL6, BEST1, BET1L, BID, BLCAP, BLOC1S6, BNIP2, BNIP3L, BOD1L1, BRAF, BRD4, BRD8, BRD9, BRI3, BRMS1, BSG, BST1, BTBD2, BTG1, BTG2, C11orf68, C16orf54, C19orf38, C1RL, C1orf162, C1orf56, C22orf39, C3orf62, C5AR1, C5AR2, CA4, CABIN1, CALM3, CAMK1D, CAMK2G, CAMKK2, CAMTA2, CAPN1, CARD8, CARHSP1, CARS2, CASC3, CASP10, CASP2, CASS4, CAT, CATIP, CBL, CBX4, CCAR2, CCDC159, CCDC18, CCDC186, CCDC57, CCDC69, CCDC71L, CCDC88B, CCDC9, CCM2, CCNI, CCNJL, CCNK, CCNL1, CCNT1, CCNY, CD14, CD300A, CD55, CD82, CD93, CDA, CDC34, CDC42SE1, CDIPT, CDK11B, CDK12, CDK19, CDK2AP2, CDKN1B, CEACAM3, CEBPB, CEBPD, CEBPZ, CEBPZOS, CELF2, CEP63, CFLAR, CFP, CHD4, CHD7, CHI3L1, CHIC2, CHKA, CHMP1A, CHMP1B, CHMP2B, CHMP4B, CHST15, CHTOP, CIC, CIMAP1B, CIRBP, CIRSR, CKAP4, CLASP1, CLASRP, CLDN11, CLEC4D, CLEC4E, CLEC7A, CLIP1, CLK3, CLMN, CLPTM1L, CMC2, CMIP, CMTM2, CNOT11, CNOT4, CNPPD1, CNPY3, COP1, COQ7, CORO1A, CORO1C, COTL1, COX5B, COX6B1, COX7A2, COX8A, CPD, CPEB4, CPPED1, CPQ, CPSF7, CR1, CRCP, CREB5, CREBBP, CREBRF, CRISPLD2, CRLF3, CRTC2, CSAD, CSF2RB, CSF3R, CSGALNACT1, CSGALNACT2, CSNK1D, CSRNP1, CSTB, CTBP2, CTDNEP1, CTDSP1, CTDSP2, CTSD, CTSS, CUL4B, CUL9, CUX1, CWC15, CXCL16, CXCL8, CXCR1, CXCR2, CXorf38, CYB5R4, CYBA, CYBC1, CYP4F3, CYREN, CYRIA, CYRIB, CYSTM1, CYTH1, CYTH4, CYTIP, DAGLB, DAPK2, DBNL, DCAF10, DCAF6, DCTN3, DDX17, DDX19A, DDX21, DDX23, DDX27, DDX3X, DDX60L, DEDD2, DEF6, DEF8, DENND3, DENND5A, DENND6A, DESI1, DGAT2, DGCR2, DGKD, DHTKD1, DHX34, DIAPH1, DICER1, DIP2B, DNAH17, DNAJC5, DNASE1, DNM2, DNTTIP1, DOCK11, DOCK5, DOCK8, DOK3, DPEP2, DPYD, DUSP1, DUSP23, DYNC1LI1, DYNC1LI2, DYRK1A, DYSF, E2F3, ECD, ECE1, ECHDC3, EFHD2, EGR1, EHBP1L1, EHD1, EIF4A3, EIF4EBP2, EIF4G3, ELAPOR1, ELF2, ELL, ELL2, EMB, EMC10, EMP3, ENTPD1, EP300, EPC1, EPN1, EPS15L1, ERGIC1, ERICH1, ERLIN1, ERN1, ERO1A, ERV3-1, ETF1, ETS2, EVI2B, EXOC1, EXOC3, EXOC4, EXOC6, EXTL3, F5, F8A1, FAM107B, FAM120A, FAM168A, FAM168B, FAM177A1, FAM193B, FAM217B, FAM234A, FAM76B, FAM89B, FAR1, FBRS, FBRSL1, FBXL20, FBXO21, FBXO33, FBXO38, FBXW11, FBXW2, FCGR2A, FCGR3B, FCGRT, FCHO2, FES, FFAR2, FGD3, FGD4, FGR, FHIP1B, FHL3, FKBP15, FKBP1A, FKBP1C, FKBP5, FKBP8, FLOT2, FMNL1, FNDC3B, FOS, FOSB, FOSL2, FOXN2, FOXO3, FPR1, FPR2, FRAT1, FRAT2, FRMD4B, FRMD8, FRY, FTH1, FTL, FURIN, FYB1, G0S2, G6PD, GAA, GAB2, GABARAPL1, GABARAPL2, GADD45B, GAK, GALM, GANC, GAPT, GATAD2A, GBP2, GCA, GCLM, GDI1, GGA3, GIGYF1, GINM1, GK, GLA, GLIPR2, GLT1D1, GLUL, GLYR1, GMFG, GMIP, GNA13, GNAI2, GNAI3, GNAQ, GNB2, GNB4, GOLGA1, GOLGB1, GOPC, GPAT4, GPCPD1, GPR132, GPR160, GRB10, GRB2, GRINA, GRK2, GRK6, GRN, GSN, GTPBP1, H2AC6, H2AX, H3-3A, H3-3B, HAL, HAPSTR1, HARS2, HAX1, HCK, HCLS1, HDAC5, HDAC7, HEBP2, HECA, HECW2, HELZ2, HERC1, HERC3, HERC4, HGSNAT, HIF1A, HIPK1, HIPK3, HIVEP2, HK1, HK2, HK3, HLA-A, HLA-B, HLX, HMGB2, HNRNPH2, HNRNPUL1, HPS5, HRH2, HSDL2, HSH2D, HSPA6, HSPBAP1, HYCC2, IDI1, IDS, IER2, IFFO1, IFIT2, IFIT3, IFITM2, IFITM3, IFNAR1, IFNAR2, IFNGR1, IFRD1, IGF1R, IGF2R, IL13RA1, IL17RA, IL18R1, IL18RAP, IL1R2, IL1RAP, IL1RN, IL2RG, IL4R, IL6R, IMPDH1, ING1, INPPL1, INSR, INTS1, IP6K1, IQGAP1, IQSEC1, IRAG2, IRAK1, IRAK3, IRAK4, IREB2, IRF1, IRF2, IRF2BPL, IRS2, ISG20, ISY1, ITGA5, ITGAM, ITGAX, ITM2B, ITPR2, ITPRID2, ITPRIP, IVNS1ABP, JAK3, JAML, JARID2, JAZF1, JDP2, JMJD1C, JMJD6, JMJD8, JOSD1, JPT1, JTB, JUNB, JUND, KAT2B, KAT8, KCNE1, KCNJ15, KDELR1, KDM4B, KDM5B, KDM5C, KDM6B, KDM7A, KIAA0040, KIAA0232, KIAA0319L, KIAA0513, KIF13A, KIF1B, KIF21B, KLF2, KLF6, KLHDC3, KLHL2, KLHL8, KMT2B, KMT2C, KMT2D, KREMEN1, KRTCAP2, KY, LAMP1, LAMP2, LAMTOR2, LAMTOR3, LAMTOR4, LAMTOR5, LAPTM5, LAT2, LBR, LCP1, LCP2, LGALS8, LGALS9, LHPP, LIMD2, LIMK2, LINGO3, LITAF, LMBR1, LMBRD1, LMNB1, LNPK, LPAR2, LPCAT2, LPGAT1, LPIN2, LRG1, LRP10, LRRC47, LRRC57, LRRFIP1, LRRK1, LRRK2, LRSAM1, LSM14A, LSP1, LTBR, LYL1, LYN, LYPLA1, LYST, MACROH2A1, MAEA, MAFF, MAGOH, MAML3, MAN1B1, MAN2A2, MAP1LC3B, MAP1LC3B2, MAP2K3, MAP2K4, MAP3K11, MAP3K2, MAP3K3, MAP3K5, MAP3K8, MAP4K2, MAP4K4, MAP7D1, MAPK14, MAPK3, MAPKAPK2, MARCHF6, MARCKS, MARCKSL1, MARK2, MAST3, MAU2, MAX, MBD1, MBD2, MBD6, MBP, MCEMP1, MCL1, MCOLN1, MCTP2, MCTS1, MDM2, MECP2, MED11, MED13, MED13L, MED16, MED25, MED28, MEF2A, MEF2D, MEFV, MEGF9, METTL26, MFN2, MGRN1, MIB2, MICU1, MIDN, MIIP, MINDY1, MINK1, MIS18BP1, MKLN1, MKNK1, MKNK2, MKRN1, MLF2, MLX, MME, MMGT1, MMP24OS, MMP25, MMP9, MNDA, MOB2, MOB3A, MOSPD2, MPP1, MPPE1, MPZL3, MRPL28, MRTFA, MSL1, MSL3, MSN, MSRB1, MSRB2, MT1X, MTCH1, MTMR3, MTMR6, MVP, MX2, MXD1, MXD3, MXI1, MYADM, MYH10, MYH9, MYL6, MYLIP, MYO1F, MYO9B, MYSM1, MZT2B, N4BP1, NAA60, NABP1, NACC2, NADK, NADSYN1, NAMPT, NAP1L4, NARF, NBEAL2, NBPF10, NCBP3, NCF1, NCF2, NCF4, NCK2, NCLN, NCOA1, NCOA2, NCOA4, NDEL1, NDUFA1, NDUFB1, NDUFB3, NDUFS6, NECAP1, NEDD9, NEK7, NF1, NFAM1, NFE2, NFE2L1, NFE2L2, NFIC, NFIL3, NFKB2, NFKBIZ, NHSL2, NIBAN1, NICOL1, NINJ1, NIPBL, NISCH, NKAP, NLRC5, NLRP12, NOP10, NOTCH1, NPEPL1, NPEPPS, NPIPB13, NPL, NPTN, NQO2, NR3C1, NRBF2, NRBP1, NRDC, NRF1, NSD3, NSFL1C, NSMAF, NSUN4, NSUN5, NTNG2, NUAK2, NUDT16, NUDT22, NUFIP2, NUMB, NUP50, NUP58, NUP98, OAZ1, OAZ2, OGA, OGFR, OGFRL1, ORAI2, ORAI3, OSBPL11, OSBPL2, OSM, OTULIN, P2RX1, P2RY13, PACS1, PACSIN2, PADI2, PAF1, PAK1, PAK2, PAN3, PAPOLG, PARD6B, PCF11, PCGF3, PCGF5, PCMTD1, PCNX1, PCNX3, PCYT1A, PDE4B, PDLIM2, PDLIM7, PDPR, PDXK, PDZD8, PEAK3, PECAM1, PELI1, PER1, PER2, PET100, PFKFB2, PFKFB3, PFKFB4, PGD, PGGHG, PGLS, PGLYRP1, PGS1, PHACTR1, PHC2, PHF12, PHF20L1, PHF21A, PHF3, PHOSPHO1, PI4KA, PICALM, PIK3CA, PIK3CD, PIK3R5, PIKFYVE, PILRA, PIP4P1, PISD, PITHD1, PITPNA, PITPNM1, PJA2, PKM, PKN2, PLAUR, PLBD1, PLCB2, PLCG2, PLEC, PLEK, PLEKHA2, PLEKHG3, PLEKHO2, PLIN5, PLK3, PLPPR2, PLXNC1, PNPLA2, PNPLA6, PNPLA8, PNRC1, POLR2J, POM121, POU2F2, PPARD, PPCDC, PPM1B, PPM1F, PPM1M, PPP1R12B, PPP1R15A, PPP1R35, PPP1R9B, PPP2R2A, PPP2R5A, PPP3CA, PPP3CB, PPP3R1, PPP4R1, PPP4R2, PPP6R2, PRAF2, PRAM1, PRCP, PRDX5, PREX1, PRKACA, PRKAG2, PRKAR1A, PRKAR2A, PRKCD, PRKD2, PRKDC, PRKRIP1, PRMT2IP, PROK2, PRPF3, PRPF38B, PRPS1, PRR13, PRR14, PRRC2B, PSD4, PSEN1, PSENEN, PSMA6, PSME3IP1, PSTPIP1, PSTPIP2, PTAFR, PTBP2, PTBP3, PTGS2, PTK2B, PTMS, PTOV1, PTPA, PTPN12, PTPRE, PTS, PURB, PWWP2A, PXK, PXN, PYCARD, PYGL, QKI, QPCT, QSOX1, R3HCC1L, R3HDM2, R3HDM4, RAB11B, RAB11FIP1, RAB1A, RAB24, RAB27A, RAB31, RAB5C, RAB7A, RABGEF1, RAC2, RAD21, RAD23B, RAF1, RALB, RALBP1, RANBP3, RANBP9, RAP1GAP2, RAP2C, RAPGEF2, RARA, RASGRP4, RASSF2, RASSF3, RB1CC1, RBCK1, RBM10, RBM23, RBM47, RBM5, RBMS1, RBP7, RC3H1, RCOR3, RELT, REPS2, RERE, RESF1, RETREG2, RFX3, RGL4, RGS14, RGS18, RGS19, RGS2, RHOG, RILPL2, RIN3, RIOK3, RIPOR2, RLF, RNASET2, RNF10, RNF111, RNF130, RNF138, RNF141, RNF144B, RNF145, RNF149, RNF166, RNF213, RNF24, RNF44, RNPC3, RNPEPL1, ROCK1, RPGR, RPS19BP1, RPS6KA3, RPS6KA5, RRP12, RSBN1, RSBN1L, RTF1, RTF2, RTL8A, RTN3, RTN4, RUBCNL, RUNDC1, RUNX1, RXRA, S100A11, S100A12, S100A4, S100A6, S100A8, S100A9, S100P, S1PR4, SAMD4B, SAMD9, SAMSN1, SAP30, SAT1, SCAF11, SCAP, SCYL2, SDCBP, SDF2, SEC14L1, SEC22B, SEC23B, SECTM1, SELENOK, SELENOO, SELL, SEMA4A, SEMA4D, SERPINA1, SERPINB1, SERTAD2, SETD5, SETX, SF1, SFTPB, SFXN5, SGK1, SH3BP2, SH3BP5, SH3GL1, SH3GLB1, SHC1, SHISA5, SHKBP1, SIGLEC14, SIPA1, SIPA1L1, SIPA1L2, SIRPA, SIRPB1, SIRPB2, SIRT7, SKAP2, SKI, SKIL, SLA, SLAIN2, SLC11A1, SLC12A6, SLC12A9, SLC15A4, SLC16A3, SLC19A1, SLC25A11, SLC25A37, SLC25A44, SLC2A3, SLC35E2B, SLC35E3, SLC36A4, SLC44A2, SLC45A4, SLC66A2, SLC6A6, SLC7A5, SLC8A1, SLC9A8, SLCO3A1, SLMAP, SLTM, SMAP2, SMCHD1, SMG1, SMG5, SMG7, SMIM29, SMURF2, SNN, SNRK, SNX10, SNX27, SOCS3, SOD2, SORL1, SORT1, SOS2, SP110, SP2, SP3, SPAG9, SPART, SPAST, SPATA13, SPECC1, SPG21, SPI1, SPRYD3, SPTAN1, SQOR, SRGAP2, SRGAP2B, SRGAP2C, SRGN, SRPK1, SSH2, STAG2, STARD3, STAT3, STAT5B, STAT6, STAU1, STEAP4, STK10, STK17A, STK17B, STK38, STK40, STRN4, STX10, STX16, STX3, STX4, STX6, STXBP2, STXBP3, STXBP5, SULF2, SULT1B1, SUN2, SUPT16H, SUPT6H, SVIL, SYAP1, SYK, SYNE3, SYS1, TADA3, TAF12, TAF8, TAGLN2, TALDO1, TAOK1, TAPBP, TARDBP, TBC1D1, TBC1D10B, TBC1D15, TBKBP1, TBL1X, TCF25, TCF7L2, TCIRG1, TCTA, TECPR2, TENT2, TET2, TFDP1, TFE3, TFEB, TGFB1, TGOLN2, THBD, THEMIS2, TIMP2, TKT, TLE3, TLE4, TLK2, TLN1, TLR1, TLR2, TLR4, TLR6, TLR8, TMA7, TMCC1, TMCC3, TMEM120A, TMEM127, TMEM154, TMEM164, TMEM259, TMEM33, TMEM71, TMEM91, TMUB1, TMUB2, TMX4, TNFAIP2, TNFAIP3, TNFRSF10C, TNFRSF1A, TNFRSF1B, TNFSF10, TNFSF13B, TNIP1, TNK2, TNPO2, TNRC18, TOB1, TOM1, TOMM5, TOP1, TOPBP1, TOX4, TP53I11, TP53INP2, TPD52L2, TPM4, TPRG1L, TRABD, TRAFD1, TRAPPC8, TRAPPC9, TREM1, TRIB1, TRIM21, TRIM25, TRIM8, TRIOBP, TRIP12, TRPC4AP, TSC22D4, TSPO, TSSC4, TSTD1, TTLL3, TTPAL, TUBA1A, TUBA4A, TUT7, TWF2, TXN, TXNDC9, TXNL4A, TXNRD1, TYK2, TYMP, TYROBP, TZMP1, UBA1, UBALD2, UBAP1, UBE2A, UBE2B, UBE2D1, UBE2E3, UBE2F, UBE2H, UBE2J2, UBE2M, UBE2O, UBE2R2, UBE3B, UBE4A, UBN1, UBR2, UBXN2B, UBXN6, UGGT1, ULK1, UNC13D, UNC93B1, UPF1, UPP1, UQCRHL, USF2, USP10, USP15, USP19, USP25, USP32, UVSSA, VAC14, VAMP2, VAMP3, VAPA, VASP, VAV1, VMP1, VNN2, VPS37B, VPS39, VPS4A, VPS8, VPS9D1, VSIR, WAC, WAS, WASHC1, WBP2, WBP4, WDFY3, WDFY4, WDR11, WDR13, WDR26, WDR48, WDR55, WDR59, WDTC1, WIPF1, WIPI1, WIPI2, WSB1, WWC3, WWP2, XPO6, YIF1B, YIPF3, YJU2B, YKT6, YPEL3, YPEL5, YTHDC2, YTHDF3, YY1, ZBED11, ZBP1, ZBTB16, ZBTB37, ZBTB48, ZBTB7A, ZC3H4, ZC3HAV1, ZCCHC2, ZDHHC18, ZER1, ZFAND2B, ZFAND3, ZFP36, ZFP91, ZFTRAF1, ZFYVE16, ZKSCAN1, ZMAT2, ZMIZ1, ZMIZ2, ZNF217, ZNF276, ZNF281, ZNF292, ZNF33A, ZNF394, ZNF445, ZNF467, ZNF493, ZNF516, ZNF518A, ZNF580, ZNF592, ZNF611, ZNF638, ZNF641, ZNF672, ZNF7, ZNF746, ZNF787, ZNG1E, ZSWIM8, ZZEF1
Column: NIHMS1624031-supplement-1624031_Supp_Tab4.xlsx-Cluster_43_SS2-Neutrophil
Caption: SCN7A and glutamate receptor GRIA1 suggest alveolar fibroblasts are excitable cells with glutamatergic input (**Supplementary Table 4**)

Genes (438): ACER3, ACOT7, ACSL4, ADAM12, ADI1, ADRB2, AHNAK, AHNAK2, AKAP13, AKAP5, AKIP1, ALAS1, ALDH1A1, ALOX5, ALOX5AP, ALS2, ANTXR2, ANXA1, ANXA11, ANXA4, ANXA7, AP2M1, AP3S1, AREG, ARHGAP18, ARHGAP25, ARHGDIB, ARHGEF6, ARID5A, ARL2, ARL6IP5, ARMCX3, ARMH1, ASAH1, ASRGL1, ATP5F1C, ATP5MC1, ATP6V0A2, ATP6V1F, ATXN10, BABAM2, BACE2, BATF, BEX4, BHLHE40, BIRC3, BLVRA, BNIP3L, BST2, BTG2, BTK, C12orf57, CALB2, CAMLG, CAPG, CAST, CATSPER1, CAVIN1, CAVIN2, CCNG2, CCNI, CD22, CD33, CD44, CD59, CD63, CD69, CD82, CD9, CDC42EP3, CDK15, CDK4, CFAP36, CHLSN, CHN2, CHPT1, CIRBP, CKLF, CLIC1, CLU, CMPK1, CNBP, CNIH1, CNRIP1, COBLL1, COL18A1, COPS2, COX17, COX7A1, COXFA4, CPA3, CPEB4, CPM, CRBN, CSDE1, CSF1, CSF2RB, CSTPP1, CTNNBL1, CTSD, CTSG, CTTNBP2, CYSTM1, DAD1, DBI, DDAH2, DDIT3, DDIT4, DEXI, DHRS9, DLC1, DNAJB1, DNAJC19, DNAJC9, DRAP1, DTNBP1, DUSP1, DUSP10, DUSP14, DUSP6, DYNLL1, DYNLT3, DYNLT5, ECH1, EFCAB14, EGFL7, EGR1, EIF1AY, EIF3D, EIF3E, EIF4A2, EIF5, ELF1, EMP3, ENPP3, EPAS1, ERH, ESD, ESYT1, ETFRF1, EXOSC8, FAH, FAIM, FBXL3, FCER1A, FER, FERMT2, FHL3, FLOT1, FOS, FOSB, FOXP1, FXYD5, GABPB1, GADD45GIP1, GALC, GATA1, GATA2, GBE1, GCSAML, GLUL, GMPR, GNPTAB, GPR143, GPR34, GPR65, GPX4, GRAP2, GSTM3, H3-3B, HDC, HES1, HLTF, HMGN1, HMGN3, HOXB2, HPGD, HPGDS, HS3ST1, HS6ST1, HSD17B12, HSD17B4, HSP90AB1, HSPA9, HYI, IDH3G, IDI1, IDS, IER2, IFITM10, IL18, IL18R1, IL33R, IL5RA, ING2, INKA1, ITM2A, ITM2C, JUN, JUNB, KCNH2, KIAA1549, KIF13B, KIT, KREMEN1, KRT1, KRT19, LAIR1, LAPTM4A, LAT, LAT2, LAX1, LCN10, LDHB, LGALS3, LGALS8, LIF, LMNA, LMO4, LPCAT2, LRRC70, LSM2, LTC4S, LXN, LYL1, M6PR, MACIR, MAGED2, MAOB, MAPRE1, MARCHF3, MAST4, MBOAT7, MEIS2, MID1IP1, MIER1, MIIP, MITF, MLPH, MORF4L1, MORF4L2, MPP1, MS4A2, MSRA, MTFR1L, MYADM, MYB, NDFIP2, NDRG2, NDST2, NDUFAF3, NENF, NFE2L3, NFKBIA, NFKBIZ, NHSL3, NMT2, NSMCE1, NTM, NTRK1, NUCKS1, OAZ2, OSBPL8, OSBPL9, P2RX1, P2RY14, PA2G4, PAK1, PARL, PARVB, PBX1, PCNP, PDCL, PEBP1, PHF20, PIK3R6, PKIG, PLAT, PLGRKT, PLIN2, PLPP1, PMP22, PPP1R10, PPP1R15A, PRDX1, PRDX6, PRKAR1A, PRKRA, PRKX, PRNP, PROCR, PROS1, PRPS2, PSMD1, PTGS1, PTGS2, PTMA, RAB27B, RAB32, RAB34, RAB37, RAB38, RAC2, RAD23B, RALB, RARRES1, RBM8A, RENBP, RGS1, RGS10, RGS13, RGS2, RHBDD2, RHEX, RHOBTB3, RHOH, RNF130, RPL14, RPL24, RPL34, RPL36AL, RPL7, RPS26, RPS27L, RPS4Y1, RPS6KA5, RSL24D1, RTF2, S100A6, SAMSN1, SAP18, SBDS, SCGB1A1, SCGB3A1, SCIN, SDCBP, SDSL, SEC22C, SERINC3, SERPINB1, SERPINB6, SFTPC, SH3KBP1, SIGLEC8, SKP1, SLC11A2, SLC18A2, SLC1A5, SLC26A2, SLC27A2, SLC43A3, SLC44A1, SLC45A3, SLC4A2, SMIM3, SMYD3, SNX5, SOCS1, SOCS2, SOX4, SPAG7, SPART, SPINT2, SPNS1, SQSTM1, SRGN, SRI, SRP14, SSBP1, ST13, ST3GAL4, STAP1, STMN1, STOML2, STX3, STXBP6, SUMO2, SVIP, SVOPL, SWAP70, SYF2, SYPL1, SYTL3, TCEAL1, TCEAL4, TDRD3, TENT5A, TESC, TESPA1, TFB1M, TFG, TIMP3, TM6SF1, TMEM14C, TMEM154, TMEM176B, TMEM220, TMEM233, TMEM273, TMEM44, TMEM9B, TMOD1, TNFRSF12A, TNFRSF21, TNFRSF4, TNFSF10, TNIK, TPSAB1, TPSB2, TPST2, TRMT112, TSC22D1, TSC22D3, TSEN54, TSPAN4, TSTD1, TUBA1A, TUBB6, UBA7, UBB, UGP2, UMPS, VAPA, VAT1, VCF2, VIM, VMA22, VMP1, VWA5A, WNK3, YWHAE, ZBTB20, ZBTB32, ZFAND1, ZFP36, ZNF704, ZNRF1, ZSWIM4
Column: NIHMS1624031-supplement-1624031_Supp_Tab4.xlsx-Cluster_44-Basophil_Mast_1
Caption: SCN7A and glutamate receptor GRIA1 suggest alveolar fibroblasts are excitable cells with glutamatergic input (**Supplementary Table 4**)

Paper: PMC7704697 (part 24 of 30)
